Paper: PMC9773626
Source: Rummagene, which extracts columns of genes from supplementary tables. Genes are given as human symbols even where the study used another organism, and not in the table's order.

Column: 12876_2022_Article_2613.nxml--Gene_ID
Caption: A network of **1**  Immune gene signatures in the protein–protein interaction network of differentially expressed genes of the small intestine from young (5–6 weeks old) germ-free mouse hosts following 8 weeks after transplantation with either old (~ 24-month old) or young (5–6 weeks old) mouse donor gut microbiotaHighly interactingATP7ABIRC3CASP1CD74CXCL9ERAP1FASGBP2GBP6HLA-DMAHLA-DMBHLA-DQB2IDO1NR1D1PSMB10RORCXCL1Low interactingTCIRG1Non interactingDOCK11EMP2FERGRNGSDMCLGR4RNASET2SLC26A6
Genes (26): ATP7A, BIRC3, CASP1, CD74, CXCL9, DOCK11, EMP2, ERAP1, FAS, FER, GBP2, GBP6, GRN, GSDMC, HLA-DMA, HLA-DMB, HLA-DQB2, IDO1, LGR4, NR1D1, PSMB10, RNASET2, RORC, SLC26A6, TCIRG1, XCL1

Column: 12876_2022_2613_MOESM2_ESM.docx-0-Gene_ID
Caption: A total of 11**2**  Additional file 2. Differentially expressed genes of the small intestine from young (5-6 weeks old) germ-free mouse hosts following 8 weeks after transplantation with either old (~24-month old) or young (5-6 weeks old) mouse donor gut microbiota
Genes (112): ABCA3, ABHD3, ACAA2, ACOT9, ADGRG7, ANGPTL4, AS3MT, ATP6V0E2, ATP6V1C1, ATP7A, B4GALNT2, BIRC3, BPNT2, CASP1, CASP3, CCDC198, CD74, CHIC1, CORO1B, CPNE2, CPQ, CRY2, CSTA, CTSB, CXCL9, DCTN6, DIO1, DIPK1A, DIPK2A, DOCK11, DPP7, EIF4E, EMP2, EPHX2, ERAP1, FAS, FCHSD2, FER, FLVCR2, FUBP3, GBP2, GBP6, GPR160, GPT, GRN, GSDMC, HKDC1, HLA-DMA, HLA-DMB, HLA-DQB2, IDO1, KLHL24, KLK1, LETM1, LGR4, MFSD1, MLKL, MOSPD2, MS4A12, NEK3, NMT1, NR1D1, NSDHL, NT5E, OCM2, ODC1, P2RX4, PARP10, PDK4, PER2, PEX11A, PIM1, PM20D1, PON3, PPARD, PPIL6, PSMB10, PSMB8, RAB4A, RIMOC1, RNASET2, RND2, RORC, RPSA, S100A6, SCPEP1, SH3BGRL, SLC25A4, SLC26A6, SLC2A9, SLC39A4, SLC47A1, SLC60A1, SMPDL3A, SPA17, STAMBPL1, TCIRG1, TGFBI, TMCO4, TMEM117, TMEM144, TMEM171, TNS4, TSC22D3, TTC39B, UBR3, VPS51, VWA5A, WLS, XCL1, ZBTB20, ZDHHC20
